Paper: PMC11282092 (part 2 of 2)
Source: Rummagene, which extracts columns of genes from supplementary tables. Genes are given as human symbols even where the study used another organism, and not in the table's order.

Column: 41467_2024_50527_MOESM8_ESM.xlsx-PAX7-FOXO1_FP-RMS-Supplementary_Data_5_Cluster_markers_identified_across_the_FP-RMS_PAX7_FOXO1_RMS_subtype-specific_datasets
Genes (1049): A2M ABLIM3 ACADL ACAT2 ACKR3 ACTA1 ACTA2 ACTB ACTC1 ACTN1 ACTN2 ACVR2A ADAMTS1 ADAMTS16 ADAMTS5 ADD2 ADGRB2 ADM ADRA2A AFAP1 AFAP1L1 AFF3 AGBL1 AHNAK AJAP1 AKAP6 AKAP7 AKAP9 ALDH2 ALDOA ALYREF AMOTL2 ANGPTL4 ANK2 ANKRD1 ANKRD28 ANKRD29 ANKRD65 ANLN ANP32B ANP32E ANXA2 APOBEC2 APOE AQP3 ARC ARHGAP11A ARHGAP11B ARHGAP24 ARHGDIG ARHGEF10 ARHGEF39 ARID5B ARL4C ARL6IP1 ARPP21 ASB2 ASB5 ASCL1 ASF1B ASPM ASRGL1 ATAD2 ATAD5 ATF5 ATL1 ATP1A1 ATP1A3 ATP1B1 ATP2A1 ATP2A2 ATP2B1 ATP2B4 ATP6V1G2 AURKA AURKB B2M BACE2 BARD1 BASP1 BAZ1B BBC3 BCAM BCAT1 BCHE BEX1 BICD1 BIN1 BIRC5 BLCAP BLM BORA BRCA1 BRCA2 BRI3BP BRINP1 BRIP1 BTBD17 BTG2 BTG3 BUB1 BUB1B BUB3 C11orf96 C14orf132 C1QTNF3 C21orf58 CACNA1S CACNA2D1 CACNB1 CACYBP CADM1 CADPS CALCRL CALD1 CALM1 CALM2 CALR CAMK2D CAP2 CAPN6 CARHSP1 CASP3 CASS4 CAV3 CAVIN1 CAVIN2 CAVIN3 CAVIN4 CBX5 CCDC102B CCDC141 CCDC88A CCER2 CCKBR CCN1 CCN2 CCNA2 CCNB1 CCNB2 CCNE1 CCNE2 CCNF CCNG2 CCP110 CCSER1 CD163 CD9 CDC20 CDC25A CDC25B CDC25C CDC42EP3 CDC45 CDC6 CDCA2 CDCA3 CDCA4 CDCA5 CDCA7 CDCA8 CDH11 CDH13 CDH2 CDH4 CDH8 CDK1 CDK5R2 CDK5RAP2 CDK6 CDKN1C CDKN2C CDKN2D CDKN3 CDO1 CDT1 CEBPB CENPA CENPE CENPF CENPH CENPK CENPM CENPN CENPU CENPV CEP55 CEP70 CHAF1A CHCHD10 CHEK1 CHGA CHGB CHRNA1 CHRNA3 CHRND CHST11 CHST8 CIP2A CIT CITED2 CITED4 CKAP2 CKAP2L CKAP5 CKB CKM CKS1B CKS2 CLDN5 CLSPN CLUL1 CNIH2 CNN3 CNR1 CNTN2 CNTRL COBL COL14A1 COL16A1 COL1A1 COL21A1 COL25A1 COL3A1 COL4A1 COL4A2 COL5A1 COL5A2 COL6A1 COL6A2 COTL1 COX6A2 COX7A1 CPE CPLX1 CREB5 CRIP2 CRYAB CSDC2 CSRP2 CSRP3 CTNNA3 CTNNAL1 CTNND2 CTSL CXCR4 CXXC5 CYB5R1 CYTL1 DACH1 DBF4 DCLK1 DCN DCX DDAH2 DDB2 DDIT3 DDIT4 DDR2 DDX1 DDX39A DEK DEPDC1 DEPDC1B DEPTOR DES DGKB DGKD DHFR DIAPH3 DIO2 DLC1 DLG2 DLGAP5 DLK1 DMD DMPK DNAJB9 DNAJC9 DNER DNMT1 DOCK10 DOK7 DONSON DPF1 DPYD DPYSL3 DRAXIN DRC11 DSEL DSN1 DST DTL DTYMK DUSP1 DUSP26 DUSP4 DUSP8 DUT DYSF E2F1 E2F7 E2F8 ECT2 EDN3 EEF1A2 EFNB2 EGR1 EHBP1L1 ELAVL2 ELAVL3 ELMO1 ENC1 ENO1 ENO2 ENO3 ENOX1 EPCIP EPHA8 EPS8 ERBB3 ERRFI1 ESCO2 ESPL1 EXO1 EXOC3L1 EZH2 FAM107A FAM111B FAM171B FANCA FANCI FBLIM1 FBLN1 FBN1 FBXO32 FBXO5 FCRLA FEN1 FGF7 FGGY FHIT FHL1 FHL2 FIBIN FILIP1 FITM1 FLNC FN1 FNDC4 FNDC5 FOS FOSB FOXM1 FOXO1 FOXP2 FRAS1 FREM2 FRMD4A FST FTL FXYD6 G2E3 GABRB3 GADD45G GAMT GAP43 GAPDH GAS2L3 GAS6 GEM GGH GINS2 GLCCI1 GMNN GNAS GNB3 GNG4 GP6 GPC1 GPC3 GPC5 GPC6 GPRIN1 GPSM2 GRAMD2B GREM1 GRM2 GSG1L GSN GTSE1 GXYLT2 GYPC H1-0 H1-10 H1-2 H1-4 H1-5 H2AX H2AZ1 H3C4 H4C3 HBA2 HBB HDAC9 HELLS HERPUD1 HES1 HES4 HES6 HEY1 HEYL HHIP HIPK3 HIRIP3 HJURP HJV HK1 HLA-B HLA-C HMGA1 HMGA2 HMGB1 HMGB2 HMGB3 HMGN2 HMMR HNRNPA2B1 HNRNPAB HNRNPD HP1BP3 HRC HSP90AA1 HSP90B1 HSPA12A HSPA1A HSPA1B HSPA5 HSPB1 HSPB3 HSPB7 HSPB8 HUNK HYLS1 ID3 IER2 IER5 IFI16 IFT25 IGF2BP2 IGFBP2 IGFBP4 IGFBP5 IGFBP6 IGFBP7 IGSF21 IL17B IL1RAPL1 IL32 IL34 IMPA2 INA INCENP INPP4B INSM1 IRX2 ISL1 ISYNA1 ITGA1 ITGB6 ITGBL1 ITIH5 ITPK1 JADE1 JAG1 JPH2 JPT1 JUN JUNB JUND KAT6B KAZN KCNF1 KCNIP4 KCNMA1 KCNN3 KCTD12 KDM5B KIF11 KIF14 KIF15 KIF18A KIF18B KIF19 KIF1A KIF20A KIF20B KIF22 KIF23 KIF2C KIF4A KIF5C KIFC1 KITLG KLF2 KLF6 KLHL31 KLHL40 KLHL41 KMT5A KNL1 KNSTRN KNTC1 KPNA2 KPNB1 KREMEN2 L1CAM LAMA2 LBR LDB3 LDHA LDLRAD4 LGALS1 LGALS3 LGALS3BP LGI2 LHFPL6 LHX2 LHX3 LIG1 LIMA1 LIMCH1 LIN7A LINGO1 LMCD1 LMNA LMNB1 LMNB2 LMO1 LMO4 LMO7 LMOD3 LPL LRATD1 LRRC10B LRRC39 LRRC75A LRRN1 LRRTM3 LSAMP LTBP2 LZTS1 MACF1 MACROH2A1 MAD2L1 MANEAL MAP1A MAP1B MAP1LC3A MAP2 MAP3K7 MAP6 MAPT MATN2 MAZ MB MCM10 MCM2 MCM3 MCM4 MCM5 MCM6 MCM7 MCTP1 MCUB MDFIC MDK MEF2C MELK METRNL MFAP4 MFHAS1 MGLL MGP MIS18BP1 MKI67 MLLT11 MLYCD MME MMP17 MMS22L MPPED2 MSH6 MSTN MT-ATP6 MT-CO1 MT-CO2 MT-CYB MT-ND2 MT-ND3 MT-ND4 MT1X MT2A MTHFD1 MTHFD2 MXD3 MYADM MYBL2 MYBPC1 MYBPH MYCL MYEF2 MYF5 MYH3 MYH8 MYL1 MYL11 MYL4 MYL5 MYL6B MYL9 MYLK4 MYMK MYOG MYOM1 MYOM3 MYOZ2 MYPN MYT1 MZT1 NALF1 NANOS1 NASP NAV1 NCAM1 NCAPD2 NCAPG NCAPH NCS1 NDC80 NDE1 NDRG4 NEB NEFL NEFM NEK2 NES NEU4 NEUROD1 NEXN NHLH1 NICOL1 NMU NNAT NOTCH3 NOXO1 NPDC1 NPPA NPY NR2F1 NR4A1 NRIP1 NRN1 NRP1 NRXN1 NRXN3 NSD2 NSG1 NT5DC2 NTN5 NUCKS1 NUF2 NUSAP1 OLFML2A OLIG1 OLIG2 OPCML ORAI1 ORC6 OSBPL6 OTP PA2G4 PAFAH1B3 PALLD PALM2AKAP2 PALMD PAQR4 PARM1 PARP1 PARPBP PAX7 PBK PBX3 PCCA PCDH17 PCDH7 PCLAF PCNA PCP4 PCSK1N PDE1A PDE4DIP PDGFA PDGFC PDGFD PDIA6 PDK1 PDLIM3 PDLIM4 PDLIM5 PDLIM7 PEG10 PEG3 PERP PFN1 PGAM1 PGF PHACTR3 PHF19 PHGDH PHLDA1 PHLDA3 PIF1 PIM3 PIMREG PIPOX PITX2 PKIA PKMYT1 PLAU PLCB1 PLCD4 PLEKHA4 PLK1 PLPPR1 PLPPR3 PLS3 PLXDC1 PMAIP1 POLA2 POLD3 POLE POLQ POU4F1 PPFIA4 PPP1R12B PPP1R15A PPP1R16B PPP1R1A PPP1R3C PRC1 PRDX2 PRIM1 PRKCA PRKCE PRKDC PRKG1 PRL PRR11 PRR16 PRRX1 PRSS23 PSD3 PSIP1 PSMC3IP PSRC1 PTMA PTPRD PTPRF PTTG1 PXMP2 RAB26 RAB3A RACGAP1 RAD21 RAD51 RAD51AP1 RANBP1 RAPGEF4 RASL10A RASSF4 RBBP8 RBFOX1 RBFOX3 RBM20 RBM24 RBP1 RCAN2 REEP2 REEP4 RETREG1 RFC2 RFC4 RFC5 RFLNA RGR RGS2 RGS4 RHOB RHOC RIF1 RIMS1 RIPOR2 RMI2 RNASEH2A ROBO1 ROBO2 RPS27L RRM1 RRM2 RTKN2 RTN1 RXRG RYR1 S100A10 S100A4 S100A6 SAC3D1 SACK1D SAE1 SAMD1 SAMD11 SAP30 SAPCD2 SASH1 SAT1 SCG2 SCG3 SCG5 SCLT1 SCN3B SCRIB SELENOP SELENOW SEMA3D SEMA5A SEPTIN4 SERPINE2 SERPINF1 SERPINI1 SESTD1 SEZ6 SFPQ SFRP1 SGCD SGCG SGK1 SGO1 SGO2 SH3BGR SH3BGRL3 SH3BP1 SH3KBP1 SHC2 SHCBP1 SHISA6 SHISA9 SHMT2 SIRT2 SIVA1 SIX1 SKA2 SKA3 SLBP SLC15A3 SLC16A3 SLC20A1 SLC22A17 SLC25A4 SLC27A2 SLC27A6 SLC3A2 SLF2 SLN SMC1A SMC2 SMC3 SMC4 SMOC2 SMPX SMTN SMYD1 SNAI1 SNAP25 SNRPB SNTB1 SOCS1 SOHLH2 SOX11 SOX4 SOX6 SOX8 SPAG5 SPARC SPARCL1 SPC25 SPDL1 SPEF2 SPINT2 SPOCK1 SPON2 SPRY1 SPTBN1 SRL SRPK3 SRRM4 SRSF2 SRSF7 SSC5D ST6GALNAC5 ST8SIA1 STAC3 STC1 STK17A STK32C STMN1 STMN2 STMN3 STMN4 STOM STX11 SUGP1 SUN2 SVIL SYNE1 SYNE2 SYNPO2L SYP SYT11 SYT4 SYTL2 TACC3 TAGLN TAGLN2 TAGLN3 TBX3 TCAF1 TCEAL7 TEAD4 TENT5A TFAP2B TGFB1I1 TGFB2 THBS3 THSD7A THY1 TIMELESS TIMP1 TIMP3 TIPE1 TK1 TLCD3B TLX3 TM7SF2 TMCC2 TMEM106C TMEM132B TMEM38A TMOD1 TMPO TMSB10 TMSB15A TMSB4X TMTC2 TNC TNFAIP3 TNFAIP8 TNFRSF19 TNIK TNNC1 TNNC2 TNNI1 TNNI2 TNNT1 TNNT2 TNNT3 TOP2A TPI1 TPM1 TPM2 TPM3 TPM4 TPPP3 TPX2 TRDN TRIB3 TRIM47 TRIM54 TRIM55 TRIM59 TROAP TSC22D1 TSPAN33 TSPO TTF2 TTK TTN TUBA1A TUBA1B TUBA1C TUBA4A TUBB TUBB2A TUBB2B TUBB4B TUBB6 TUBG1 TXNIP TXNRD1 TYMS UACA UBB UBC UBE2C UBE2S UBE2T UCHL1 UCP2 UGP2 UGT3A1 UHRF1 UNC45B USP1 USP13 USP18 UTRN VASH2 VCAN VCL VGLL2 VIM VIPR2 VSTM2L WDR76 WEE1 WNT6 WWTR1 XIRP2 XRCC2 YBX3 YWHAH ZCCHC24 ZFP36 ZFP36L1 ZMAT3 ZNF106 ZNF367 ZNF536 ZWINT

Column: 41467_2024_50527_MOESM8_ESM.xlsx-FN-RMS-Supplementary_Data_5_Cluster_markers_identified_across_the_FN-RMS_RMS_subtype-specific_datasets
Genes (931): ABI3BP ACAT2 ACSL3 ACTA1 ACTA2 ACTC1 ACTG1 ACTN2 ADAMTS5 ADAMTS9 ADAP1 ADM AFAP1L1 AHNAK AIF1L AK4 AKAP12 ALDH1A3 ALDOA ALPK2 ANGPT2 ANGPTL1 ANGPTL4 ANK1 ANKRD1 ANKRD37 ANLN ANP32E ANTXR2 ANXA1 ANXA2 APLP2 APOE APOL6 ARHGAP11A ARHGAP11B ARHGAP24 ARHGEF6 ARID5B ARK2C ARL6IP1 ARPC1B ARPP21 ARRDC3 ASB5 ASCL2 ASPM ASPN ATAD2 ATF3 ATF5 ATP1B1 ATP2A1 ATP2B1 AURKA AURKB AXL B2M BARD1 BASP1 BCAM BHLHE40 BICC1 BIN1 BIRC5 BLCAP BMP4 BMP5 BNIP3 BOC BORA BST2 BTG1 BTG2 BUB1 BUB1B BUB3 C11orf96 C1QTNF3 C1orf105 C21orf58 C3orf52 CA9 CACNA1C CACNA2D1 CADM2 CALD1 CALM1 CALM2 CALR CAP2 CAPN6 CASQ2 CASS4 CASZ1 CAV1 CAV3 CAVIN4 CCDC141 CCDC34 CCDC80 CCDC88A CCL2 CCL5 CCN1 CCN2 CCNA2 CCNB1 CCNB2 CCND1 CCND3 CCNE1 CCNE2 CCNF CCNG2 CCSER1 CD44 CD82 CD9 CDC20 CDC25B CDC25C CDC42EP3 CDC42EP5 CDC45 CDC6 CDCA2 CDCA3 CDCA4 CDCA5 CDCA7 CDCA8 CDH13 CDH15 CDK1 CDKN1B CDKN1C CDKN3 CDT1 CEBPB CEBPD CENPA CENPE CENPF CENPK CENPM CENPU CENPV CENPW CEP55 CHAF1A CHD7 CHEK1 CHODL CHRNA1 CHRNB1 CHRND CHRNG CHST8 CIP2A CITED2 CKAP2 CKAP2L CKAP5 CKB CKM CKS1B CKS2 CLIC1 CLSPN CLSTN2 CLU CMPK2 CNTNAP2 CNTRL COBL COCH COL11A1 COL11A2 COL12A1 COL19A1 COL1A1 COL1A2 COL25A1 COL3A1 COL4A1 COL4A2 COL5A2 COL5A3 COL6A1 COL6A2 COL6A3 COL9A1 COL9A3 COLEC12 COTL1 COX6A2 COXFA4L2 CRABP1 CRABP2 CRACR2B CREB3L1 CRIP2 CRYAB CSRNP3 CSRP2 CTHRC1 CTNNAL1 CXCL10 CXCL12 CXCR4 CXXC5 CYB5R1 DAB2 DBF4 DBI DCHS2 DCLK1 DCN DDIT3 DDIT4 DDX39A DDX60 DEK DEPDC1 DEPDC1B DEPTOR DES DHFR DIAPH3 DLC1 DLG2 DLGAP5 DLK1 DMD DMPK DNAJB1 DNAJB9 DNAJC9 DNMT1 DOK7 DRAXIN DSEL DST DTL DTYMK DUSP1 DUSP4 DUSP6 DUT DYNC1I1 E2F1 E2F8 EBF1 ECT2 EDNRA EFHD2 EGFR EGLN3 EGR3 EHD4 EIF4EBP1 EMB EMP1 EMP3 ENAH ENC1 ENO1 ENO2 ENO3 ENPP2 EPHA3 EPHA4 EPS8 EPSTI1 ERBB3 ERBB4 ERRFI1 ESCO2 EVA1B EZH2 EZR FABP5 FADS1 FAM111B FAM162A FAM43A FANCA FANCI FAP FBLIM1 FBN1 FBN2 FBXO32 FBXO5 FDFT1 FEN1 FGF13 FGF7 FGFR4 FIBIN FILIP1 FILIP1L FITM1 FLNC FMOD FN1 FNDC5 FOS FOSB FOXM1 FOXO1 FRMD4A FST FSTL5 FTH1 FTL FZR1 G2E3 GADD45A GADD45B GADD45G GAPDH GAS1 GAS2 GAS2L3 GATM GDF15 GGH GINS2 GLRX GMNN GNAS GNG11 GPC1 GPC3 GPC4 GPM6B GPSM2 GSTP1 GTSE1 GYG1 GYPC H1-0 H1-10 H1-2 H1-3 H1-4 H1-5 H2AC12 H2AC16 H2AC20 H2AX H2AZ1 H2AZ2 H3C2 H3C4 H4C3 HDGF HELLS HERC5 HERC6 HERPUD1 HES1 HES4 HES6 HIC1 HIP1R HIPK3 HIVEP2 HJURP HLA-A HLA-B HMGA1 HMGA2 HMGB1 HMGB2 HMGB3 HMGN2 HMMR HNRNPA2B1 HNRNPAB HP1BP3 HRC HS6ST2 HSP90B1 HSPA1A HSPA5 HSPA6 HSPA8 HSPB3 HSPD1 HTRA1 HYKK ID1 ID3 IER2 IER5 IER5L IFI27 IFI44 IFI44L IFI6 IFIH1 IFIT1 IFIT2 IFIT3 IFITM1 IFITM2 IFITM3 IGF2 IGFBP2 IGFBP4 IGFBP5 IGFBP6 IGFBP7 IL17B IL32 INCENP INPP4B INSIG2 IRF1 ISG15 ISL1 ISLR ITGA4 ITGA6 ITGB6 ITM2A ITM2C JPT1 JUN JUNB JUND KANK4 KCNE4 KCTD12 KCTD9 KDM5B KIF11 KIF14 KIF15 KIF18A KIF1A KIF20A KIF20B KIF22 KIF23 KIF26B KIF2C KIF4A KIF5B KIFC1 KIFC3 KLF10 KLF2 KLF4 KLF6 KLHL41 KNL1 KNSTRN KPNA2 KREMEN2 LAMA2 LAMA4 LBH LBR LDHA LDLR LGALS1 LGALS3 LGALS3BP LHFPL6 LIMA1 LIMK2 LMCD1 LMNA LMNB1 LMNB2 LMO4 LMO7 LMOD3 LOX LOXL2 LRRC17 LRRN1 LSAMP LY6E LYPD1 LZTS1 MACF1 MAD2L1 MAMDC2 MAP1A MAP1B MAP2K1 MAP3K7CL MCM10 MCM2 MCM3 MCM4 MCM5 MCM6 MCM7 MDK MEF2C MEGF10 MEOX2 MEST MEX3A MGP MIS18BP1 MKI67 MKX MMP11 MMP16 MMP2 MNS1 MRAS MRLN MSH6 MSMO1 MT-ATP6 MT-CO1 MT-CO2 MT-CO3 MT-CYB MT-ND1 MT-ND3 MT-ND4 MT-ND4L MT-ND5 MT-ND6 MT1E MT1X MT2A MTSS1 MTUS1 MX1 MXD3 MXRA5 MXRA8 MYBL2 MYBPH MYBPHL MYH3 MYH8 MYL1 MYL11 MYL4 MYL6B MYMK MYO10 MYO18B MYOD1 MYOG MYOM3 MYPN MZT1 N4BP3 NASP NAV3 NCALD NCAM1 NCAPD2 NCAPG NCAPH NCOA1 NDC80 NDE1 NDRG1 NEB NEFM NEK2 NES NEU4 NEXN NFIA NFKBIA NGFR NIBAN1 NKAIN4 NLGN1 NNAT NNMT NPNT NPY NR2F2 NR3C1 NR4A1 NR4A2 NRN1 NUAK1 NUCB2 NUCKS1 NUCLEOLIN NUDT14 NUF2 NUPR1 NUSAP1 OAF OAS1 OAS2 OAS3 OASL OGN OLFML3 ORC6 OSR2 P3H2 P4HA1 P4HA2 PA2G4 PALLD PARM1 PARP14 PARP9 PAX2 PCDH15 PCLAF PCM1 PCNA PCOLCE PDE4B PDE4D PDE4DIP PDGFA PDGFRL PDK1 PDLIM3 PDLIM4 PDLIM5 PDLIM7 PDZRN4 PFKFB4 PFN1 PGBD5 PHF19 PHGDH PHLDA1 PHLDA2 PHLDB2 PIF1 PIK3R1 PIK3R3 PIMREG PKIA PKM PLAAT3 PLAAT4 PLCG2 PLD5 PLK1 PLOD2 PLP2 PLPP3 PLS3 PLSCR1 PLSCR4 PMAIP1 PMP22 PNCK POLA2 POLD3 POSTN POU2F2 PPFIA4 PPM1K PPP1R14A PPP1R14B PPP1R15A PRAC2 PRC1 PRDX6 PRICKLE1 PRKDC PRKG1 PRR11 PRRX1 PRSS35 PRUNE2 PSAT1 PSEN2 PSRC1 PTGER4 PTGFR PTGS2 PTN PTTG1 PTTG1IP RAB31 RACGAP1 RAD21 RAD51 RAD51AP1 RANBP1 RANGAP1 RAPSN RARRES2 RASSF4 RBM20 RBM24 RBP1 RDH10 REEP4 RGMB RGS10 RGS16 RGS3 RHNO1 RHOB RHOBTB3 RHOC RHOU RIGI RIMS4 RIPOR2 RNASEH2A RND3 RNF217 RNF26 RORA RRAS RRBP1 RRM1 RRM2 RSAD2 RTKN2 RTN4 RUNX1 RXRG RYR1 RYR2 S100A10 S100A11 S100A4 S100A6 S1PR3 SACK1D SAMD4A SAMD5 SAMD9 SAP30 SAPCD2 SASH1 SAT1 SBSPON SCN3A SCN3B SCN7A SCRIB SCT SCX SELENOM SELENOP SELENOW SEMA3C SEMA3D SEMA6A SEMA6B SEPTIN4 SERPINE1 SERPINE2 SERPINF1 SERPINH1 SERPINI1 SETD7 SFPQ SFRP1 SFRP2 SFRP4 SGCA SGCD SGCZ SGK1 SGO1 SGO2 SH3BGRL3 SHD SHISA9 SHROOM3 SIPA1L2 SIRT2 SKA2 SLBP SLC16A3 SLC2A1 SLC2A3 SLC3A2 SLF2 SLIT2 SMC1A SMC2 SMC4 SMOC1 SMPX SMTN SNCA SNCAIP SNTB1 SOCS3 SORBS2 SOSTDC1 SOX4 SOX8 SP100 SP110 SPAG5 SPARC SPARCL1 SPC25 SPDL1 SPOCK2 SPRY1 SPRY4 SPTBN1 SQLE SQSTM1 SRL SRPK3 ST6GALNAC5 ST8SIA4 STAC3 STAT1 STC2 STMN1 SULF1 SUN2 SVIL SYNE2 SYNPO2 SYTL2 TACC3 TAGLN2 TAGLN3 TCEAL7 TENT5A TES TFPI TGFB1I1 TGFBI THBS1 THBS4 THY1 TIMP1 TIMP3 TIPE1 TK1 TMEM38A TMEM45A TMEM97 TMPO TMSB10 TMSB15A TMTC2 TNFRSF12A TNFSF13B TNIK TNMD TNNC1 TNNC2 TNNI1 TNNI2 TNNT1 TNNT2 TNNT3 TNXB TOP2A TP53I3 TP63 TPM1 TPM2 TPX2 TRDN TRIB1 TRIM55 TRIM59 TROAP TSC22D1 TSHZ2 TSPAN12 TSPAN33 TTK TTLL7 TTN TUBA1A TUBA1B TUBA1C TUBA4A TUBB TUBB2A TUBB2B TUBB4B TUBB6 TXNIP TYMS UBALD2 UBC UBE2C UBE2E3 UBE2S UBE2T UCHL1 UCP2 UGCG UNC45B USP1 USP18 UTRN VASH2 VCAN VCL VEGFA VGLL2 VGLL3 VIM VMO1 WDR76 WEE1 WWTR1 XBP1 XRCC2 XRCC5 YBX1 ZBTB18 ZC3HAV1 ZEB2 ZFP36 ZFP36L2 ZNF106 ZWINT

Column: 41467_2024_50527_MOESM11_ESM.xlsx-PAX3-FOXO1-Unnamed_1
Genes (45): ADAMTS1 ANK2 ANK3 ARHGAP24 ARHGEF6 ASB5 ATP2B1 CALCRL CAMK2D CAV3 CAVIN4 CDC42EP3 CFL2 CHRNA1 CHRND COBL CRYAB DBN1 DLG2 DYSF ENO3 ERBB3 FILIP1 FLNC GPC1 HSPB1 LIMA1 LMOD2 MACF1 MTSS1 MYL4 MYO10 NCAM1 NEXN OBSCN PDLIM5 PRDX6 PRR32 RYR2 SMPX SVIL SYNE1 TNNI2 TRDN TRIM54

Column: 41467_2024_50527_MOESM11_ESM.xlsx-PAX3-FOXO1-Unnamed_3
Genes (41): AKAP12 ARL4C ATP2B1 ATP2B4 BASP1 CAMK2D CAMK2N1 CAVIN4 CDH2 CFL2 CHRNA3 CNR1 COBL CRYAB CXADR EPHB2 ITGA3 KIF19 KIF26B L1CAM LZTS1 MAP2 MAPT MARCKS MBP MYL4 MYO5B NCAM1 PAG1 PDZD2 PKP1 ROBO2 SEMA6D SERINC2 SIPA1L2 SLC12A2 SLC7A5 SPINT2 SVIL SYT4 TMX4

Column: 41467_2024_50527_MOESM11_ESM.xlsx-PAX3-FOXO1-Unnamed_4
Genes (24): AHNAK AKAP12 ANXA1 ANXA2 B2M BASP1 CALD1 CD44 CDH2 CRYAB DDR2 DSEL EDNRA ENC1 FLNA GPC3 HLA-A JAG1 LAMA4 MARCKS NOTCH3 S100A6 TMX4 TXNIP

Column: 41467_2024_50527_MOESM11_ESM.xlsx-PAX3-FOXO1-Unnamed_5
Genes (15): ASPM CCDC34 CEP55 CKAP5 LBR LMNB1 LMNB2 MARCKS PHGDH PRC1 RANGAP1 SYNE2 TMPO UBE2C UBE2S

Column: 41467_2024_50527_MOESM11_ESM.xlsx-PAX7-FOXO1-Supplementary_Data_8_Gene_markers_with_predicted_membrane_localization_enriched_in_FP-RMS_PAX7_FOXO1_tumor_subpopulations
Genes (47): ABLIM3 ANK2 ARHGAP24 ASB5 ATP2B1 CALCRL CAMK2D CAV3 CDC42EP3 CHRNA1 CHRND COBL CRYAB DLG2 DYSF EHBP1L1 ENO3 ERBB3 EXOC3L1 FILIP1 FLNC GNB3 GPC1 HSPB1 KCNN3 KIF19 LIMA1 LZTS1 MACF1 MYL4 NCAM1 NCS1 NEXN PDLIM5 PLEKHA4 PLS3 PPP1R12B SCRIB SH3BGR SMPX SUN2 SVIL SYNE1 TNNI2 TRDN TRIM54 XIRP2

Column: 41467_2024_50527_MOESM11_ESM.xlsx-PAX7-FOXO1-Unnamed_2
Genes (33): ANXA2 ARHGDIG ATP2B4 BASP1 CD163 CDH13 CHRNA3 CNR1 DSEL ENO2 EXOC3L1 GAP43 GPC1 GPRIN1 HERPUD1 HSPB1 KIF19 L1CAM LINGO1 MAP2 MAP6 MAPT MYL4 NCAM1 NRXN1 PLS3 RAB26 ROBO1 ROBO2 SLC16A3 SLC3A2 SNAP25 SYT4

Column: 41467_2024_50527_MOESM11_ESM.xlsx-PAX7-FOXO1-Unnamed_3
Genes (31): ACKR3 ADAMTS1 AHNAK ANXA2 AQP3 CALD1 CD9 CDH13 CDH2 CDH4 CDH8 CYTL1 DDR2 ENOX1 EPS8 GP6 GPC3 JAG1 NOTCH3 OSBPL6 PCDH7 PDGFC PLCB1 PRKCA S100A6 SPINT2 STOM SYNE1 TMTC2 TXNIP UTRN

Column: 41467_2024_50527_MOESM11_ESM.xlsx-PAX7-FOXO1-Unnamed_4
Genes (25): ARL4C ASPM B2M BRIP1 CEP55 CKAP5 DIAPH3 ENC1 ENO1 GP6 HERPUD1 HYLS1 KPNB1 LBR LMNB1 LMNB2 PHGDH PRC1 SLC20A1 SLC3A2 SUN2 SYNE2 TMPO UBE2C UBE2S

Column: 41467_2024_50527_MOESM11_ESM.xlsx-FN-RMS-Supplementary_Data_8_Gene_markers_with_predicted_membrane_localization_enriched_in_FN-RMS_tumor_subpopulations
Genes (52): ARHGEF6 ARK2C ASB5 ATP2B1 CAV3 CD9 CDC42EP3 CDH13 CDH15 CHRNA1 CHRND COBL CRYAB DLG2 EHD4 ENO3 ERBB3 FILIP1 FLNC GLRX GPC1 GPC4 HERPUD1 ITGA4 LIMA1 LZTS1 MACF1 MAMDC2 MAP2K1 MEGF10 MTSS1 MYL4 MYO10 NCAM1 NEXN NGFR PDLIM5 PHLDB2 PLS3 PRDX6 RAPSN RYR2 SCRIB SIPA1L2 SMOC1 SMPX SVIL TMTC2 TNFRSF12A TNFSF13B TNNI2 TRDN

Column: 41467_2024_50527_MOESM11_ESM.xlsx-FN-RMS-Unnamed_2
Genes (14): ADAP1 AHNAK ANXA1 B2M EMP3 ENC1 EVA1B HIP1R IFNA1 MX1 PLS3 PLSCR1 S100A6 TXNIP

Column: 41467_2024_50527_MOESM11_ESM.xlsx-FN-RMS-Unnamed_3
Genes (50): AHNAK AKAP12 ANXA1 ANXA2 ARHGAP24 AXL B2M BOC CALD1 CD44 CD9 COL5A3 DAB2 DCHS2 DSEL EDNRA EGFR EMP3 ENC1 ENO1 ENO2 EPHA3 EPS8 EVA1B FILIP1L GAPDH GAS2 GYPC HERPUD1 HLA-A HTRA1 ISLR LAMA4 NAV3 NGFR OSR2 PDE4D PNCK RGS3 S100A6 SCN7A SLC16A3 SLC2A1 SLC2A3 SLC3A2 THBS1 TNFRSF12A TRIB1 TXNIP UTRN

Column: 41467_2024_50527_MOESM11_ESM.xlsx-FN-RMS-Unnamed_4
Genes (21): ASPM BASP1 CCDC34 CEP55 CKAP5 DIAPH3 ENAH EZR FZR1 GPC3 LBR LMNB1 LMNB2 PHGDH PRC1 RANGAP1 SUN2 SYNE2 TMPO UBE2C UBE2S
